Paper: PMC9904360
Gene lists read by software from the paper's tables and supplementary files (Rummagene). Names were converted to human gene symbols, whatever the organism studied; row order is not kept.

Column: v1.xml-Table_4-Gene
Genes (8): ABCC1, ABCB1, PNPLA3, MISP, DROSHA, NAT2, NOS3, ABCC2
